Paper: PMC11464449
Source: Rummagene, which extracts columns of genes from supplementary tables. Genes are given as human symbols even where the study used another organism, and not in the table's order.

Column: Table1.xlsx-Sheet1-exposure
Genes (284): ABHD14A ABT1 ACBD3 ACSL1 ADCY3 ADGRB1 ADORA2A AIMP1 AKAP6 ALOX12 ANKRD36B ANTXR2 AP1S1 APOBEC3A ARF4 ARHGAP11A ARL11 ARL14EP ARRDC1 ARSG AS3MT ASAP1 ATL2 ATP2A3 ATP6V1A B3GNT2 BMAL1 BTBD1 BTN3A2 C2orf68 C2orf92 C3orf18 C9orf43 CAPN1 CAPN13 CAPN8 CBFA2T2 CBR3 CCNE2 CCR5 CD200R1 CD74 CDIPT CDK2AP1 CDKN1B CENPM CENPQ CERK CFAP95 CIAO3 CITED4 CLEC16A CNOT6 COP1 COQ5 CPED1 CPNE2 CR1L CXCR1 CXXC5 CYB5R3 CYP4F12 DEF8 DHRS7 DHX16 DNAJB12 DNAJB13 DNAJC17 DNM1 DOCK3 DPY19L1 DR1 DRAM2 EAPP EBPL EIF3M EMC2 ENTPD6 ERBB2 ERCC6L2 ERI2 ESPN ETFDH FAM117B FAM241A FAXDC2 FBXL22 FER FERMT3 FHDC1 FLT4 FMNL3 FN3K FNBP1L FNTA FZD3 GEMIN4 GIGYF2 GMPR2 GNGT2 GNPTAB GPR65 GPX7 GRM2 GSDME GSPT1 GTPBP3 H2BC11 H2BC12 H4C16 HAL HDAC1 HIBADH HIPK3 HLA-DQB1 HLA-G HLX HS3ST1 HSD17B13 HSPA1L IKBKB IL33R INTS7 IRAK1BP1 ITM2B ITM2C JUP KCTD3 KIAA1191 KRT23 LGALS9B LIMD1 LIMS2 LMTK2 LRRC28 LRRC37B LRRC41 LSM2 MAP1LC3A MAPK1 MARCHF2 MARS2 MED22 MEGF9 METRN MGLL MIB1 MLLT11 MON1A MRTO4 MTMR2 MYBPC3 MYO1G MYO5B MYO5C N4BP1 NACC2 NAE1 NAPRT NCOA1 NDUFAF6 NEO1 NKIRAS2 NME4 NPIPB2 NREP NRM NSUN2 NTAQ1 NUDT19 NUGGC NUP88 OAF ORC4 ORMDL1 OTULIN P3H4 PALS2 PATL1 PDLIM1 PEX11A PHF2 PHOSPHO2 PLIN4 PLXNA2 PMM1 POC1B PREPL PROK2 PSMA4 PSRC1 PTP4A1 PTPN12 QRICH2 RAP1GDS1 RAPSN RBBP8 RBMXL1 RCBTB1 RELL2 REM2 RGCC RNF170 RNF34 RNF38 RPF1 SASS6 SAXO6 SESN2 SETDB1 SETX SF3A1 SGCE SHOC1 SLC16A1 SLC17A3 SLC19A1 SLC25A29 SLC38A9 SMARCD1 SNX33 SP140 SPARC SPATA20 SPATS2L SPINK8 SPP1 ST6GALNAC6 STX3 SULF2 SURF6 TCHP TDRD12 TEK TENT5A TEX264 THUMPD3 TIMM21 TMEM150A TMEM165 TMEM171 TMEM209 TMEM222 TMEM40 TMEM60 TMTC4 TNFAIP6 TOM1 TP53INP2 TPM1 TRABD TRIOBP TSEN2 TTF2 TUBB1 TUFM UBE2L3 UQCR10 UTP4 VAMP8 VASP VEPH1 WDFY1 WDR27 WDR3 XPO6 YAF2 YIPF2 ZBTB47 ZBTB48 ZBTB9 ZFYVE27 ZKSCAN7 ZNF132 ZNF23 ZNF311 ZNF33A ZNF446 ZNF501 ZNF502 ZNF66 ZNF680 ZNF793 ZSCAN2
